Paper: PMC4823069
Gene lists read by software from the paper's tables and supplementary files (Rummagene). Names were converted to human gene symbols, whatever the organism studied; row order is not kept.

Column: oncotarget-07-2754.nxml--Gene
Caption: The standard curves of the eight genes (ALU-C4, EOMES, GDF15, NID**2**)  Diagnostic significance of the interest biomarkers and combinations in the training setEOMESGDF15NID2PCDH17POU4F2TCF21ZNF154C1C2C3
Genes (9): EOMES, C3, ZNF154, POU4F2, NID2, GDF15, TCF21, C2, PCDH17
